Paper: PMC8718768 (part 3 of 3)
Source: Rummagene, which extracts columns of genes from supplementary tables. Genes are given as human symbols even where the study used another organism, and not in the table's order.

Column: Table3.xlsx-Table_3-DEGs_between_M1_and_M2
Caption: Click here for additional data file
Genes (570): ALCAM, ITGB1BP1, ZFP36L2, PTGR1, TXNL4A, MICOS13, VTI1B, PSMA5, MPHOSPH10, THAP2, ACTN4, KLHL21, APOL2, KLF2, EIF4EBP1, BUD23, SOD1, GTF3A, EMC3, PPP1CA, MYL6, NICOL1, FYRD1, SH3BGRL3, CALM1, HOMER3, CD9, GNB2, ZC3H15, HNRNPH3, CLIC1, BCAP29, CAMLG, SUPT4H1, HSPA1B, FBN1, TFDP1, CD151, WAPL, POLR2H, HNRNPC, H4C3, PFN1, SLU7, DDX17, TSPYL2, IRS1, NFE2L2, MAP2K2, CNBP, PSMD12, ARPC1B, SERPINE1, ARL2, CORO1C, FIBP, WTAP, CHMP1B, DDX3Y, G3BP2, H2BC15, POMP, SRP54, CALD1, FHL1, EIF6, EIF5, PNPLA8, COPS6, BBC3, RAI14, TSN, PRPF38B, MRPL57, NOLC1, CCM2, RPL29, SDF2, PIM3, RBM8A, COL6A1, AKAP8L, TPT1, HSPA5, GAR1, PLAUR, PTMS, ITGBL1, STMP1, TMSB4X, MGLL, RAB18, TMEM141, OAF, RBM39, VCAN, AKIRIN2, TRMT10C, SAFB, TPM1, SEC61G, HMGA1, TMSB10, FNBP4, MVP, RBBP7, HSPH1, YWHAH, MED10, RBMS1, PPIF, BTG1, YY1, CNN3, SNW1, MYO1C, ARF4, CBX5, TSC22D1, SF3B5, RSL1D1, HNRNPAB, ZNF622, FSTL1, TCEAL9, RNMT, LDHA, ELOVL1, EIF1B, PLAT, LYPLA1, NGDN, ACTB, GLA, UFM1, PTRH2, SRM, RB1CC1, TLE5, SRGAP1, IL11, DNAJB9, MSN, RNH1, CAVIN1, ZNF394, SPTY2D1, FKBP1A, GLIPR1, SDHAF2, PPIA, LMO7, MARCKS, FXYD5, DNAJC2, RAMAC, SRSF8, KCNMA1, CAP1, MT2A, HEBP2, YPEL5, RFTN1, AXL, PDGFRA, IFT20, ADIRF, RAB5A, PPP1R10, ANP32B, DDR2, RABGGTB, GNB1, HSPA4, SPTBN1, PXN, SELENOS, MORF4L2, C12orf75, NRP2, C6orf62, SEPTIN11, FRG1, IRF1, TGFB1, GTF3C6, NCBP2AS2, ATF3, CCN2, PRRX1, TAF1D, RAD23A, TFB2M, LSM2, EBPL, NREP, TMCO1, CALM3, FAM32A, AHSA1, ANKRD10, CLMP, ECI2, PLEC, DENR, ANXA2, TAX1BP1, FLNA, HMGA2, CWC25, POLR1G, DRAP1, PPIB, RFLNB, ACBD3, PSMD6, PPDPF, CDC26, TNFRSF10D, LGALS1, MYL12A, CCNL1, PSMB3, TLN1, CFL1, CCT4, RHEB, EPC1, SQSTM1, PTP4A2, CTNNAL1, WNT5B, RHOC, PSMD14, BRF2, MRPL47, EIF4A2, HMGB1, TXNL1, SAR1A, SYF2, CKAP4, MMP2, UBE2B, C14orf119, SERINC1, SNF8, EIF4A3, EPHB1, IGFBP4, RHOB, MRFAP1, SERPINE2, SESN2, CAV2, MED31, PSMD13, RALB, IFITM2, PSMB2, PPIG, SF3B6, DPH3, SMS, SEC61B, S100A16, AEN, ZFAND2A, HSPE1, IL6ST, PLPP3, PTGES3, TUBB6, BEX2, NUPR1, UQCC4, MRPL21, MED6, IRAK1, AKAP12, FSTL3, SRI, TGIF1, CCDC80, DDX55, CCDC59, BCL7C, HERPUD1, ZFAND5, PSMA3, COL4A1, ARHGAP22, AMIGO2, NUDT21, CEBPZ, DNAJA1, KIAA1143, ID1, AP2M1, MZT2B, CTSZ, PDLIM7, RSL24D1, CDH11, AP3S1, GNL3, FRMD4A, XBP1, BAG2, FST, TPM4, ITGB1, TMEM186, S100A6, CAVIN3, MRPL49, PDPN, PARP1, DDX24, SARAF, MARCKSL1, PPP1R14B, SKP1, ATG101, SRPRA, ACTG1, H2AC6, TATDN1, CCND1, APRT, GADD45G, DERL1, WDR1, RPL39, ALG2, COX19, SNRPB2, CAPN2, COTL1, UFD1, CALM2, GOLGA7, BAG3, HMOX1, AHNAK, SMIM3, ANXA11, RELB, LARP6, ETF1, NAA10, MEDAG, COX20, GCLM, ARPC1A, ECE2, ADISSP, LRRFIP1, GABARAPL1, ACTR3, TPM2, STIP1, TNFRSF10B, ESM1, RAB32, DCAF13, NFKBIE, ARPC2, AIMP1, PPP1R15A, HBP1, TUBA1B, HSPA9, FOXP1, HAS2, TRIOBP, ELOC, SOD2, SPSB3, SERP1, DNAJB2, LIMA1, MAP4, DNAJC25, FN1, COL6A2, ARL4C, TXNL4B, COL1A1, SRP19, UBB, CRYAB, MOAP1, PSMB1, CHMP2B, DDIT3, AKAP17A, PIN1, GTF2B, HYI, UAP1, HMGN3, SPARC, TSPAN4, NOP58, DDAH2, SACS, TGM2, C19orf25, CRIPT, HMGN1, HSP90AA1, STUB1, MAGOH, SNRPA1, DNAJB1, MFAP1, CENPV, BOLA3, MYO10, FSCN1, AP2S1, NHP2, LAMTOR3, SAFB2, PRKDC, MRPL18, GIPC1, COX7A2L, LSM4, LY6E, ELOVL5, RIT1, CAV1, NT5E, SELENOK, BRD2, WBP2, HSPA1A, PHF5A, YIPF5, MAP4K4, ITGB5, PAWR, PITX1, YTHDC1, ST13, CCDC85B, PPP1R2, CLK1, MIMS1, POLR2K, C1orf52, CARHSP1, CD99, ATP6V1G1, NFKBIB, UBE2D1, NFIC, GNG5, SFPQ, DNMT1, ATP2B1, PNRC1, FERMT2, ID3, RNF113A, YIPF4, CAST, PTX3, S100A13, GNAI2, HSPB8, SLC7A11, EIF3M, BYSL, MAFG, MYH9, THY1, PELO, BRI3, OGFRL1, SAT2, SLC3A2, SAP18, TAGLN2, OSBPL8, CHMP5, JMJD6, RAB3B, ERCC1, TAX1BP3, TAF7, RHOBTB3, MAFF, MYLK, OSGIN1, PRELID1, CHORDC1, DNTTIP2, SOX4, HRAS, PHACTR2, GOLT1B, TERF2IP, GOLGB1, TSR3, RPS2, FABP5, EMP3, UBE2D3, MAP1LC3B, CDKN1A, PLP2, TAF10, SRSF9, DEDD2, ARL6IP4, RSRC2, TUBB, COMT, PFN2, ITGA2, CD59, PKN1, CIRSR, MPG, GABPB1, COQ10B, TGFB1I1, ARFIP2, PLIN3, TSPO, H2BC21, C1orf21, RAE1, ENG, TBCB, PAIP2, H2AC25, PDLIM2, EVA1B, UTP3, RPLP0, PLEKHB2, RBM3, TOX4, CDC42EP1, SLC20A1, ACTN1, RBPJ, UBC, MRPL52, NHERF2, NAV1, FHL2, SMURF2, UBL5, OSER1, TXNRD1, TCP1, ADAMTS6, DAD1, CDC37L1, BNIP3L, ATP6V1B2, UBXN1, H4C8, PRDX1, BET1

Column: Table1.xlsx-Table_1-DEGs_between_macular_RPE_and_peripheral_RPE
Caption: Click here for additional data file
Genes (1297): ILF2, ACSL3, VEGFA, VASN, CCDC9B, PRSS23, SEC13, BLOC1S4, ELOVL1, HLA-A, HLA-C, PI4K2A, SAP30, PAK1IP1, EMG1, ANTKMT, TRIP11, SH3PXD2A, MRTO4, DNAJB4, CYB5A, RPL38, CFL1, ROMO1, AEBP1, MRM3, ITGA2, PEF1, SPRING1, PLPP3, RPF1, CCDC148, MEST, UCHL1, GAMT, KDELR3, TMEM160, CLMP, RALB, RTCA, TMA16, CHCHD10, HNRNPAB, TMEM256, RASSF1, SUB1, HNRNPR, CD55, COMMD6, ARPC5, KRT8, ANXA5, UBE2V2, TSC22D3, RBM8A, LIMCH1, MRPL47, SFPQ, HNRNPM, LMAN2, IGFBP7, CLIC6, PEG10, TUBB2A, PRPF38A, ABCF1, SLC4A7, MGAT2, RRBP1, ZNHIT1, RFK, RRAS, HNRNPF, TPM2, PSMC6, RAE1, DPP7, CSRP1, SLC2A1, SQSTM1, TXNDC17, SSRP1, GOSR2, ASAH1, LAPTM4B, NIBAN2, TGFB1, S100A16, AHI1, NDUFA9, LTBP2, COX5A, FHL2, LOX, GAR1, ISCU, TMEM14B, RBFOX2, PGF, TSC22D1, MZT2B, NAA38, BEX2, DBI, SLC7A1, TBCA, GDF15, H2AJ, PROSER2, ATP5ME, CKB, PHLDA2, PROCR, COMMD3, LAMP1, IMP4, NDUFA7, PHLDA3, THRAP3, UQCRB, NBL1, PCOLCE, CALU, TSPAN10, VPS25, ENPP2, QPRT, NDUFAB1, PLAAT3, CD2BP2, SGK1, XBP1, COL1A1, ARL6IP1, MRFAP1, FDPS, PSMC2, EIF3I, CAVIN3, IDI1, OSER1, SLC20A1, DDX18, SPCS3, UCP2, PSMB7, NT5DC2, OSBPL1A, IFI6, TPM3, CREB3L1, SOX4, SLC1A5, SLC38A2, PBX3, NRP2, CLDN11, FKBP8, ARCN1, BICC1, NNMT, TUBA4A, PRDX2, VAMP5, SRPRB, MARCKS, TXNIP, METRN, FAM3C, STOM, FAM180A, RFTN1, SHISA4, GPNMB, IFITM10, CCDC86, FLYWCH2, AK5, BRIX1, UBE2D3, LMO7, S100A13, MTDH, NDUFS5, EDF1, GLRX, ZNF431, MAP1B, RRAGC, NICOL1, SRSF7, UROS, TSSC4, ID4, C1orf21, MYEF2, NDUFA12, CHCHD5, POLE4, EZR, SEC11A, MSMO1, PRDX1, LAMC2, EEF1B2, CRYAB, ATF4, MT2A, EXT1, CISD3, TCEAL7, RPL35, RPS19, PSMC4, PDIA3, MT-CO2, COX6C, TPT1, SARAF, RNH1, SOD1, PGM3, SDHD, DAB2, SULF1, CRIM1, FUOM, PRDX5, PAPPA, GLIPR1, CAMTA1, ATP6V1B2, YWHAG, NDUFB7, PTPRS, EIF2S1, MRPL35, TUBA1C, AIFM2, LAYN, SEZ6L2, PDIA6, PDRG1, PPP1R15A, IL32, MT1G, EEF2, COL4A1, ARID5B, BEX1, EPS8, FHL1, UBB, LPXN, SNCG, STING1, NOB1, MORN4, MBOAT2, ACTN1, C1QL1, TAF7, CIRBP, MCL1, MRPL3, DNAJB9, PINK1, NT5C, RPLP2, ENG, NOL7, F3, STEAP1, SHROOM3, COTL1, CD276, GRN, ID3, MMP24OS, TAGLN, PRXL2A, ADPRS, FKBP10, BCAT1, RPS21, ASPH, MRPS30, ATP5MC1, FIP1L1, RAB1A, SNRPD1, B2M, ALCAM, SVIL, RAB10, NPC2, COX14, ATP2B1, MESD, PNP, GULP1, EIF4A2, SLC38A5, LUZP1, GNG5, ABI3BP, NDUFB11, THY1, SP100, NHERF2, PLIN2, TOMM22, TMBIM1, ZBTB38, TMEM205, SYNE1, SAR1A, TLE5, IL11, URM1, AK6, TNFRSF12A, FAHD1, DSTN, TUSC3, PLS3, DPYSL3, SAMD9L, FRMD6, NDUFB1, HLA-DPB1, SLC75A1, SIX3, RLBP1, NME3, BCAP31, KCNMA1, MGST3, HM13, CCT4, TUBB4B, OSTC, TGFB1I1, CHPF, MICOS10, NT5E, FADS3, LGALS3, SRP14, BMP2, ECHS1, MFF, EEIG1, LGALS1, COX6B1, MT-ND3, AGRN, VIM, COX7A2, RAB7A, HSPB1, NABP1, NAA50, HOMER3, LAMTOR4, MRAS, RRP9, ADORA2B, COL8A1, PET100, GEM, SNAPC2, NDUFS8, IER2, ZPR1, RHOG, CCT5, ADIRF, NHERF1, SELENOS, SERPINE2, SERPINE1, CACYBP, ATP5PF, DYNC1LI2, APEX1, DNPH1, CXADR, TAF10, SYNGR1, CST3, GNL3, KCNE4, RHOB, ME3, PRR13, HSPB2, REXO4, TPBG, ACTG1, UQCC2, SLC39A7, MET, SNRNP40, RPL34, ITGA3, DCXR, NPTX2, RPS23, RPS27A, ABCE1, IER3, ENO2, HCFC1R1, SSR1, PSMB6, TRPM4, TCEAL9, IRF1, LMCD1, UGDH, CXXC5, SSNA1, SPOCD1, NGDN, CCN1, C12orf75, TMEM147, TTR, PARVA, CDK4, DUSP4, ALDOA, BYSL, MICOS13, ACTB, EVA1B, P4HA2, NTMT1, PSMB2, CXCL8, RALA, SLC16A3, GNAI1, IFI16, PITX2, GTF2F2, IGFBP6, GPX3, UQCR10, JTB, COL6A1, PRXL2C, FABP4, ATP5F1E, HSPH1, ARL6IP4, TAGLN2, GPR176, XRCC5, SNRPB, ABCC3, FAAP20, SACS, MRPL22, KDELR2, SDC4, UBE2L3, CSGALNACT2, MMP2, HSBP1L1, NAP1L1, CDH6, SLC2A3, NIPAL3, KIF1A, RPL8, S100A11, CCDC85C, MT-CO3, SRPRA, HPCAL1, PLEKHB1, MRPL57, CXCL2, CKAP4, GOLT1B, CDC42, FAP, WDR1, HSP90AB1, TMED10, FTSJ1, PUM3, LBH, STUB1, HIGD2A, MCUB, RPL18A, FERMT2, ATP5MC2, DNAJA1, EBNA1BP2, ELOB, PCBD1, ERC1, CTSK, MCRIP2, MYC, UBE2L6, CCN2, ATG101, FBXO2, F2R, CCT2, CPA4, ECHDC1, UAP1, ERRFI1, TMEM263, KTN1, HEBP1, FOXC2, NETO2, ANAPC15, ITPRID2, DNAJB11, BGN, KRTAP2-3, BPGM, HSP90AA1, ADM, ARSI, SFRP1, CALD1, ARF4, MRPL39, NOP56, RPL39, ASPHD1, GCLC, RNF114, MPC2, NXT1, AKR1A1, PLCB4, RRAGA, ISG15, HMGB2, COXFA4, SLC4A2, STC1, MRPS18B, LAMA4, FAM107B, SLC25A1, LIMA1, SCARB2, SELENOW, PSMB8, HSPBP1, DCUN1D5, MRPL52, BCL2L1, BSG, PID1, PTGS2, POLR2L, FABP5, IL6ST, PPDPF, BEX3, FTL, OLFML3, KLF6, PSMF1, IMPDH2, EIF4A1, SMURF2, HSPB8, SEC61G, RHOD, SNCA, BNIP3, FIS1, CCL26, JUND, GPX8, DDT, KIF21A, GNL2, AKAP12, PPIL4, RPS27, MZT2A, NDUFA3, SCG5, BBLN, TMEM219, RSAD2, SMIM10, ARHGAP29, STRAP, MIEN1, SELENOH, TM7SF2, GPR143, CHIC2, MMP14, ATP1B1, SF3B2, TMEM87A, SYNGR2, ATP5PO, RPF2, ENO1, PNO1, RGCC, FADS1, TXN, TP53I3, TMA7, ARL4C, PRKCB, MIF, PRRC2C, CDH11, ZC3HAV1, FAM114A1, SLC25A5, TWIST2, NAV3, RHOC, MYO1E, HMGN2, SLC35B2, HLA-B, HMGB1, CD99, RPS28, FOSL1, GOLIM4, TMSB10, PNMA1, ECI1, GPC1, PPFIBP1, TXNL1, MSC, GSTP1, VDAC3, TNS3, PHLDA1, ATP5PD, CUEDC2, CAPN2, MCFD2, NOP10, FUS, RPS11, TRIM47, MEDAG, ATP1B3, H1-0, MRPL14, HS3ST3A1, GDI2, LSM4, METTL26, HSPD1, CDK5RAP2, MANF, SERPINH1, PRRX1, DAAM1, AKR1C1, GRB2, SNAI2, ARHGAP22, LIMS1, TIMP3, MFAP5, DST, PDPN, HSPA5, SMIM3, EIF5, IMP3, PFDN5, DACT1, IFI27, CALM2, RNF7, DCAF13, LMAN1, MRPL17, FGF7, SERBP1, TMEM45A, GLRX3, CD164, MT-ND5, POLR2I, IL12A, RPLP1, UQCRH, PLXNB2, PSMB5, MAGOH, EIF3M, MDK, MED10, GPX1, CUTA, CASP4, PPIB, SLC35B1, YPEL3, QSOX1, FXYD5, TMSB4X, APRT, HNRNPDL, FOLR3, EHD2, LRRC59, PHB1, RPL27A, RALBP1, DKC1, LRATD1, SSBP1, CDC42EP3, ANXA6, DUSP23, RLIG1, RCC1, HNRNPK, IL33, RIC8A, CEP170, MRPS22, MAPKAPK3, SRGAP1, HLA-E, TGFBR2, EIF3D, GUK1, NARF, ATP5MK, ITM2B, EMP2, SMS, NDUFA1, HEBP2, POLR1C, PSME2, RSPO3, CST6, PTX3, MYO10, CALR, PLPP2, TSPAN13, PFDN2, ATG3, RBP7, RAC1, NDUFA2, FSCN1, RPS12, PSMD11, FGF2, ADH5, TMEM165, HNRNPA3, RSL1D1, G0S2, ELOVL6, IL36B, HNRNPH3, DDX21, TLN1, SNRNP25, RBMS1, NEDD8, SSR2, COX5B, COX7B, PMP22, MAP1LC3A, SF3B4, IFITM3, MAP1A, ACBD6, RHOBTB3, TMEM98, TXNRD1, TPM4, COX4I1, HSPA9, CNBP, DGCR6L, S100A10, GCLM, PPT1, PTRH2, PRDX3, LRATD2, SDHAF2, SPHK1, NOLC1, RSL24D1, GPX4, MIX23, TBX3, RPL37A, GSTK1, DSE, BAG2, SPARC, RAP1B, MT-ND4, PSMB1, SLC25A4, PTGES3, HACD1, TMEM54, HERPUD1, ATP5MG, MRPL32, SMDT1, TCF25, CTSL, GBE1, FKBP14, MT-ND1, FTH1, RPL28, APLP2, PSMA1, MRPS18C, ITGB1, IGFBP3, CELF2, WNT5B, NOP16, ARHGDIA, MX1, TSTD1, ALKBH7, MYEOV, RHOA, CSNK1A1, DBNL, SPOCK1, TMEM230, MAN2A1, PBX1, VCAN, IKBIP, CXCL3, EIF1B, NUCLEOLIN, CD81, FAM107A, CCDC107, MBP, RDH5, MSRB2, SRP19, MGAT1, TSPAN4, PELO, PSMA4, SAMD9, IRS2, DSEL, NDUFAF4, TIMP2, SERF2, SH3GLB1, JUNB, COL1A2, TECR, UBC, CTHRC1, ILK, SQOR, COL6A2, ELN, SPINK1, TMEM126B, NPDC1, SERTAD1, PSMA2, ANXA1, POLR2F, FSTL3, DDAH2, ACOT9, MT-ATP6, TRIM58, NRP1, CLEC2B, RPL41, SRSF3, CAP1, RBP1, CAPZB, LRRC61, MICAL2, ESM1, UFM1, IFITM2, C1QBP, SSR3, EIF2A, HMOX1, LHX2, IGFBP4, ANAPC16, TRAPPC1, PLIN3, DAPK3, NUDT14, GYPC, SPNS2, OAF, ATP5MF, SNRPN, PTRHD1, CYSTM1, ZYX, SRSF2, ATP5F1D, DNAJC3, ACYP2, MALSU1, CD59, RCN3, COX7C, SNW1, SEC61A1, PLA2G4A, STAMBP, DDX39A, IFI27L2, CAVIN1, SGCB, MED8, TIMM9, LAMTOR5, MXD4, NOC3L, FBXO32, NDUFB10, NREP, AMIGO2, MGP, GNAS, VCP, TUSC2, LY6E, HES4, RPL12, FUBP1, RABAC1, DOHH, NDUFS7, MLF2, BZW1, KIF22, EBP, BRI3, RBM47, C14orf119, DIRAS3, LYAR, EIF3H, CCND1, NPM1, ZFAND6, BCO2, WWC1, ETFB, MRPS17, ENAH, HAS2, RPL7L1, ADTRP, TPD52L2, PAX6, CCND2, RPSA, BOLA3, NCBP2, RRS1, EIF1, S100A4, ANXA2, PCP4, BMP7, GNPNAT1, COL4A2, SEC61B, UBL5, RAN, CTSD, AKIRIN2, PSMA3, RAB31, MT-ND4L, SERINC3, SKIL, FN1, ARF1, SCD, PTPMT1, PEBP1, RRP15, PDGFRA, YWHAQ, RHOF, SPSB1, S100A2, TRAM1, PFN2, ATP5IF1, RPS29, SNRPB2, PLAUR, MCRIP1, HAGH, ARHGAP18, HSP90B1, SLC6A8, PITPNB, CYSRT1, TAP1, GABARAPL2, CA12, PRKAG2, GJA1, ANGPTL4, PLK2, NIP7, TNFRSF10D, EMP1, FSTL1, MTCH1, GALE, AP1M2, NME4, AKR1C2, SPCS2, RDH10, GSTO1, CLIC1, KLF2, MPZL1, UCK2, RGS4, NUCB2, MRPS21, SSB, MPDU1, NDUFAF3, SERPINB8, PCSK1N, SBDS, PNKD, TUBB, KITLG, AHNAK, DCBLD2, GSPT1, MT-CYB, ATP6V1F, TMEM14C, PRSS3, UQCRQ, FST, PGRMC1, SNRPC, TOMM7, UQCR11, ADAMTS6, RPS20, NUDT21, NENF, MGLL, DUSP1, GPRC5C, PUF60, HKDC1, DAD1, PITX1, RBPJ, SFN, COPS9, C19orf33, MYCT1, ACAA1, SRP72, MKNK2, MMADHC, CREB3, DUSP14, MT-CO1, MT1E, WBP2, APOBEC3C, SEPTIN7, NUBP2, AP1S2, SH3KBP1, EIF4H, PPP1R14B, ATG12, SPNS1, TIMP1, S100B, LMO4, MVP, PDLIM4, CPEB4, NIFK, MAGED2, NAXE, SF3B6, ATP5MJ, PCBP4, SCX, ATP13A3, AUP1, NFIB, RBP4, RAI14, CDC123, VAT1, CREG1, TALDO1, POLR2C, SRGN, PPAN, FKBP11, ADAMTS1, MRPL15, DMKN, RARRES2, JMJD6, TGFBI, DYNLL1, ZNF622, PICALM, PHACTR2, FILIP1L, BLOC1S2, G3BP1, COX8A, NDUFB4, TUBB6, EMILIN1, HNRNPA0, TUBA1B, GPANK1, DEGS1, MSN, DKK3, PSAP, HNRNPA2B1, IFI44, BCAP29, KIF5B, RTN4, HNRNPA1, MT-ND2, TIMM17A, SEC22B, ACTR3, PLAT, LARP6, EIF4A3, SEMA3B, MRPL13, SAP30BP, DHRS7, A1BG, ITPK1, TXNL4A, ZDHHC12, NDUFS6, TPGS2, CMTM3, CDC42EP2, DCN, MRPL9, DSP, GFRA1, MYL6B, NDUFB2, NEK7, EMP3, GTF2I, TMED9, CORO1C, ATP6V1G1, ALKBH2, POLR3D, TNFRSF1A, HNRNPU, IFRD1, GPATCH4, HSPA8, SYNCRIP, DDX5, RND3, TGM2, GTF2H1, RPP25, M6PR, UBE2N, NDUFA11, SF3A3, LDHA, SRRM1, LAMTOR2, TMBIM4, CPED1, GNAI3, BASP1, HMGA2, CHD4, SPATS2L, HTRA2, ACTN4, MACF1, GLA, LAPTM4A, DENND10, TMEM134, TMEM138, PRRX2, EGFR, CYLD, PLEKHO1, SLC25A39, TCP1, MORF4L2, ASF1A, NOP58, NGF, ATOX1, OCIAD2, NRIP3, FNDC3B, MRPL41, SERP1, NDUFAF8, P4HB, ITM2C, CD44, EPAS1, CCDC51, PHPT1, MYL9, MYO1B, PRDX4, PTGR1, NAGK, DERL2, PGLS, IL13RA2, MRPS34, PPP1R18, SLC43A3, COPS6, AURKAIP1, MAP2K2, CDC42SE1, PTGDS, SH3BP4, ELOA, DUSP6, FADD, TNPO1, COL6A3, TXNRD2, RTF1, MYDGF, MOB4, INHBA, KRT18, SEPTIN11, CCT8, FOXP1
